Paper: PMC9445115
Source: Rummagene, which extracts columns of genes from supplementary tables. Genes are given as human symbols even where the study used another organism, and not in the table's order.

Column: fcvm-09-972591.nxml--Unnamed_4
Caption: the first prototypical pioneer factor that regulates hepatic lineage specification during early embryonic development (**Table 1**)  Pioneer factors with established propertiesBRN2PU.1PAX5ELK3GATA4,C/EBPβ,HNF4α/GATA6/Nuclear receptors-GATA4MYCTPIT
Genes (7): ELK3, GATA4, MYC, PAX5, POU3F2, SPI1, TBX19
